Paper: PMC2883450
Source: Rummagene, which extracts columns of genes from supplementary tables. Genes are given as human symbols even where the study used another organism, and not in the table's order.

Column: v1.xml-Table_2-Channel
Genes (22): ASIC1, CFTR, KCNJ1, KCNQ4, SCN5A, SLC12A1, SLC12A3, SLC13A2, SLC1A1, SLC1A2, SLC1A3, SLC1A5, SLC1A6, SLC1A7, SLC2A1, SLC2A4, SLC38A3, SLC5A1, SLC5A3, SLC9A3, TRPV5, TRPV6
